Paper: PMC5862606
Source: Rummagene, which extracts columns of genes from supplementary tables. Genes are given as human symbols even where the study used another organism, and not in the table's order.

Column: oncotarget-09-13666-s002.xlsx-Sheet1-Unnamed_4
Caption: we observed major upregulation of proteins involved in cellular metabolism, signalling and ECM remodelling (**Supplementary Table 1**)
Genes (272): A2M AARS2 ABCC4 ABLIM3 ACADM ACSL4 ACTA1 ACTA2 ACTBL2 ACTC1 ACTG1 ACTG2 AHNAK ALDH1L2 ALDH2 ANXA2 APEH APOBEC3C APOL2 ATP6V1D BABAM2 BAK1 BAZ1A BCAR1 BCL7C BRIX1 C2orf78 CADM1 CALCOCO2 CALD1 CALR CALU CARM1 CCDC124 CCDC86 CCT2 CCT8 CHD1L CHERP CLIC4 CLIP1 CLPTM1L CNN2 COG1 COL1A1 COL1A2 COL3A1 COL4A2 COL5A1 COL6A1 COL6A2 COL6A3 COX20 CPSF7 CPT1A CSK CSRP2 CTNND1 CUL1 DDX21 DDX47 DERL2 DHX15 DPF2 DPM1 DR1 DVL3 EDF1 EFNB2 EFTUD2 EI24 EIF4B EIF4E2 EMC2 EPS15 F3 FABP4 FAM50A FBL FEN1 FGF2 FMR1 FOSL1 FRAS1 FRMD6 FTSJ3 FXR2 FZD2 GABARAP GALE GALNT5 GFM1 GLG1 GMPS GNB1 GOLGA3 GOLGB1 GPX1 GSDME GSTP1 GTF2F1 GTF2H1 GTF2I GTPBP4 H1-2 H1-3 H1-6 HEBP1 HMOX1 HNRNPA1 HNRNPAB HNRNPC HNRNPH3 HSBP1 HSP90AA1 HSP90AB1 ICAM1 IGFBP7 IQGAP3 IRF2BP2 IST1 ITGB5 ITIH2 KHDRBS1 KIAA0319L KIF5B KRT10 LBR LPP LRATD2 LRP10 LRRC40 LSM14A LUC7L3 MBOAT7 MCM3 MCM5 MCM6 MFF MICAL1 MKI67 MMP2 MRPL52 MTHFD2 MUC19 MYH11 MYH14 MYH9 MYOF NCBP2 NCEH1 NCKAP1 NDUFAF4 NDUFS1 NDUFS3 NELFE NHERF2 NIBAN1 NNMT NOP56 NPC1 NPM1 NPTX1 NUP62 NUTF2 OGA PABPC1 PABPC4 PALLD PAWR PBRM1 PDCD11 PDLIM5 PHGDH PLPP3 PLXDC2 PML PNISR POLDIP3 PPP3R1 PQBP1 PRP4K PRPS1 PSMB7 PSPC1 PSPH PTP4A2 PTX3 PXDN RAB21 RAB4A RACGAP1 RAI14 RAN RBM10 RHOG RPA1 RPS20 RRP8 RSRC2 S100A10 SART3 SEC16A SEC24A SERPINB8 SF1 SF3B1 SF3B2 SFSWAP SLC25A10 SLC3A2 SLC7A11 SMARCA2 SMARCA4 SMCHD1 SNRPA SNRPN SOAT1 SPARC SPECC1 STAMBPL1 STX6 SUN2 SUPT6H SYMPK TACC1 TAGLN2 THBS1 TIMM44 TIMP1 TIMP2 TMEM35A TMEM59 TMEM9B TMF1 TNFRSF10B TOMM34 TOP2A TOR1AIP1 TPM1 TPM2 TPM4 TRIM22 TRIP10 TTR TUBB3 TXNDC17 UAP1L1 UBE3C UBE4A UHRF1 UTP14A UTP14C VAMP3 VAT1 VPS18 VPS26B WASHC5 WBP11 WDR18 WDR26 WDR3 WTAP XRCC1 XRN2 YIPF3 YIPF4 YME1L1 ZC3H18 ZC3H7A ZNF326 ZPR1
